Paper: PMC11478381
Gene lists read by software from the paper's tables and supplementary files (Rummagene). Names were converted to human gene symbols, whatever the organism studied; row order is not kept.

Column: nutrients-16-03406.nxml-Table_1-Group
Genes (5): BAG6, C6orf47, CLIC1, GPANK1, PRB3
